Source: Rummagene, which extracts columns of genes from supplementary tables. Genes are given as human symbols even where the study used another organism, and not in the table's order.

Genes (138): THEMIS, PARVG, SELPLG, TRAF3IP3, EVI2B, SPI1, P2RY10, EVI2A, ARHGDIB, CD52, MEI1, BTLA, FAM78A, ARHGAP30, PIK3CD, IL16, COTL1, CCL5, CD96, GZMA, IL2RB, NLRC3, CD48, GBP5, KLRK1, RUNX3, PYHIN1, DOCK2, GPSM3, CARMIL2, SEPTIN1, BTK, TRAT1, PIK3R5, DAPP1, CCR5, MYO1G, ICOS, SLAMF6, CD247, SLA2, CD6, RASAL3, CD8B, RHOH, CXCR6, SLA, NCKAP1L, NCF1, CD86, GPR65, PTPN7, SPN, ARHGAP9, ITGB2, LCP2, ACAP1, HCK, CD27, IL21R, LCK, PRKCQ, SAMSN1, PRKCB, HCLS1, GZMK, LSP1, LTA, SIT1, WAS, IL2RG, SLAMF7, CYTIP, CD37, TNFRSF8, IKZF1, VAV1, UCP2, CD53, CYTH4, FYB1, IL12RB1, SLAMF1, PLA2G2D, CXCR3, UBASH3A, FERMT3, FASLG, TIGIT, LAPTM5, S1PR4, CALHM6, JAK3, RAC2, PTPN22, GPR132, HLA-DOA, PRF1, PSTPIP1, ITK, RASGRP1, CTLA4, CD3D, CD8A, CD3E, GPR171, MYO1F, CRTAM, JAKMIP1, CD5, BIN2, AIM2, CD3G, IPCEF1, SASH3, MAP4K1, LY9, ZAP70, CST7, SAMD3, C16orf54, CORO1A, CD2, DOK2, TMC8, PTPRCAP, SIRPG, ZNF831, LILRB1, ASB2, PLCB2, TESPA1, TBX21, HCST, ZBP1, SH2D1A, SLAMF8, ARHGAP25
Column: Table1.xlsx-Table_S1-Table_S1_140_genes_having_strong_positive_expression_correlations_with_the_enrichment_levels_of_CD8_T_cells_in_HCC_Pearson_correlation_coefficient_r_0_8
Caption: Click here for additional data file

Paper: PMC9632276
